Paper: PMC10205806
Source: Rummagene, which extracts columns of genes from supplementary tables. Genes are given as human symbols even where the study used another organism, and not in the table's order.

Column: 41598_2023_35572_MOESM2_ESM.docx-0-GENE
Caption: was used as the internal control. The primer sequences are listed in Supplementary Table **S1**  Supplementary Tables
Genes (5): ATM, ATR, CHEK1, CHEK2, GAPDH

Column: 41598_2023_35572_MOESM2_ESM.docx-1-Unnamed_0
Caption: was used as the internal control. The primer sequences are listed in Supplementary Table **S1**  Supplementary Tables
Genes (6): C19orf33, CHMP4C, KLHL14, RHPN2, UQCRFS1, VGLL1
